Gene lists read by software from the paper's tables and supplementary files (Rummagene). Names were converted to human gene symbols, whatever the organism studied; row order is not kept.

Genes (24): BNC2 CDKN2B CLPTM1L CUX1 FLACC1 FOXP1 GATA3 HLA-DQA2 IRF4 KRT5 LPP MC1R MYCN OCA2 RALY RCC2 RGS22 RHOU SLC45A2 STN1 TGM3 TP53 UBAC2 ZFHX4
Column: v1.xml-Table_1-Mapped_gene

Paper: PMC7183874
